Source: Rummagene, which extracts columns of genes from supplementary tables. Genes are given as human symbols even where the study used another organism, and not in the table's order.

Genes (8): TJP1, IL18, MRC1, MYD88, IL10, TLR4, GAPDH, IL6
Column: 12865_2025_Article_718.nxml-Table_2-Target_genes

Paper: PMC12121039
